Paper: PMC4964535
Gene lists read by software from the paper's tables and supplementary files (Rummagene). Names were converted to human gene symbols, whatever the organism studied; row order is not kept.

Column: ijms-17-01163.nxml--Biomarker; ijms-17-01163.nxml--Markers
Caption: whose proliferative potential was verified by in vitro andin vivo assays (Table 1 and **Table 2**)  Summary of verifying studies and possible pathways of prostate cancer stem cell biomarkersIntegrinsCD44CD133CD166Trop2CD117ALDH1ABCG2SOX2EZH2cPAcPAR splice variantsHGFTGM2
Genes (10): ABCG2, ALCAM, ALDH1A1, CD44, EZH2, HGF, KIT, PROM1, SOX2, TGM2
